Source: Rummagene, which extracts columns of genes from supplementary tables. Genes are given as human symbols even where the study used another organism, and not in the table's order.

Genes (12): CCL2, CCL5, IL18, IL6, MMP2, MMP9, SELE, SELP, TIMP1, TNFRSF1A, TNFRSF1B, TNFSF10
Column: v1.xml-Table_1-Unnamed_0; v1.xml-Table_3-Unnamed_0

Genes (7): CCL2, CCL5, MMP2, MMP9, SELE, TIMP1, TNFRSF1B
Column: v1.xml-Table_2-Unnamed_0

Paper: PMC2965639
